Paper: PMC8102115
Gene lists read by software from the paper's tables and supplementary files (Rummagene). Names were converted to human gene symbols, whatever the organism studied; row order is not kept.

Column: ECAM2021-5539970.nxml--Gene
Caption: ingredients. Thus, only 41 targets were matched with small-molecule compounds and became potential targets. **Table 1**  Target's informationPTGS2KDRVEGFAFGF1TP53MMP9AKT1MMP2CXCL8FGF2HIF1ATGFB1CCL2NOS3
Genes (14): AKT1, CCL2, CXCL8, FGF1, FGF2, HIF1A, KDR, MMP2, MMP9, NOS3, PTGS2, TGFB1, TP53, VEGFA
